Paper: PMC11872876
Source: Rummagene, which extracts columns of genes from supplementary tables. Genes are given as human symbols even where the study used another organism, and not in the table's order.

Column: 11357_2024_Article_1308.nxml-Table_1-Gene
Genes (6): CCL2, CXCL16, GAPDH, IL10, IL6, UBE2D2
